Gene lists read by software from the paper's tables and supplementary files (Rummagene). Names were converted to human gene symbols, whatever the organism studied; row order is not kept.

Genes (11): SCN10A SULF2 PITX2 ZFHX3 IL6R KCNH2 KCNN3 NKX2-5 SOX5 KCNE1 CAV1
Column: 41598_2018_27382_MOESM1_ESM.docx-0-Gene
Caption: A full list of the analysed SNPs are presented in the Supplementary Table **1**  Supplementary Table 1 and 2

Paper: PMC6006310
